Paper: PMC2700199
Gene lists read by software from the paper's tables and supplementary files (Rummagene). Names were converted to human gene symbols, whatever the organism studied; row order is not kept.

Column: v1.xml-Table_3-Gene
Genes (7): ACTG1, COCH, GRHL2, GRM7, GSDME, KCNQ4, NAT2
